Paper: PMC10277629
Gene lists read by software from the paper's tables and supplementary files (Rummagene). Names were converted to human gene symbols, whatever the organism studied; row order is not kept.

Column: Table_2.docx-0-
Caption: Click here for additional data file
Genes (221): ABCA13 ABTB2 ADAMTS14 AGRN AKAP12 ANKRD35 ANKUB1 ANOS1 ANXA3 APCDD1 ARG1 ATP2C2 AZU1 BCAM BCL2A1 BPI CACNB4 CACNG6 CAMP CAPN13 CAV2 CCDC194 CCL2 CCNA1 CCR9 CD177 CD24 CDCA2 CDR2L CEACAM6 CEACAM8 CHIT1 CKS2 CMPK2 CNN1 COL17A1 COX7C CPA3 CRISP3 CTSG CYYR1 DACT1 DCT DDX60 DEFA1 DEFA3 DEFA4 DHRS9 DHX58 DSC2 EEF1B2 EIF2AK2 ELANE ELOVL3 ENPP3 ENTPD2 EPSTI1 ERG EVI2A FAM167B FBXO39 FCER1A FTCD GALNT14 GATA2 GCSAML GPR84 GPRC5B GRIK3 GYPB HDC HELZ2 HEMGN HERC5 HERC6 HHLA2 HPDL HSH2D HTRA3 IDO1 IFI44 IFI44L IFI6 IFIH1 IFIT1 IFIT3 IL34 IL4 INHBA INHBB INSC IQGAP3 IRF6 ISG15 ITGB4 ITGB8 KIAA1958 KPTN KRT5 KRT86 LAMP3 LCN2 LPL LRRIQ3 LRRN2 LTF LY6E MAP1LC3A MATCAP1 MCEMP1 MDK MMP8 MOV10 MPO MS4A2 MS4A3 MT-ND6 MT2A MX1 NDST3 NTRK1 NUAK1 OAS1 OAS2 OAS3 OASL OLFM4 OLR1 OMG OR13A1 OR52K2 ORM1 ORM2 OTOF PAPPA2 PARP10 PARP12 PCOLCE2 PGLYRP1 PHYHD1 PML PNPT1 POLR2K PRRT4 PRTN3 PSMA8 PTGER3 RAPGEF3 RASAL2 RETN RFX8 RNASE3 RNF213 RPL23 RPL31 RPL34 RPL39 RPL39L RPL41 RPL7 RPL9 RPS18 RPS21 RPS27 RPS3A RPS7 RSAD2 RSPH9 RTKN RTP4 RYR3 S100A12 S100A8 S100A9 S100P SCN4A SCUBE1 SCUBE3 SEMA3G SEMA6B SEPTIN4 SERPINB10 SERPING1 SH2D4A SHFL SHROOM4 SIAH3 SIGLEC1 SLC2A10 SLC2A5 SLC45A3 SLC51A SLPI SMIM30 SNAI1 SPMIP5 SRGAP1 STAT2 STOX2 STPG2 TARM1 TCN1 TFF3 THSD7A TMEM132C TOR1B TPT1 TRMT9B TTC21A TTLL7 TWIST2 UBQLN3 UPK2 USP18 WNK2 WNT6 XAF1 XK ZCCHC2 ZDHHC19 ZNF492

Column: Table_1.docx-0-
Caption: A comprehensive list of genes with pregnancy-associated expression at each trimester is provided in **Table S1**  Click here for additional data file
Genes (705): A3GALT2 ABCA13 ACHE ACKR1 ACSL1 ACSS3 ADAMTS14 ADAMTS2 ADGRE2 ADGRG3 ADM AFF2 AGRN AIF1 AIM2 AKAP12 ALDH1A2 ALOX5 ALOX5AP ALPK1 ALPL ANK1 ANKRD34B ANKRD35 ANOS1 ANXA3 AP3B2 APMAP APOBEC2 AQP1 AQP9 ARG1 ARHGAP15 ARHGAP8 ARHGEF37 ARL11 ARL4A ARPP21 ASPH ATP2C2 ATP5F1E ATP9A AXL AZU1 B3GAT1 B3GNT5 B4GALT5 BASP1 BBOF1 BCAM BCL2A1 BCL2L1 BCL3 BCL6 BEND7 BHLHA15 BICC1 BLVRB BMP2 BMP8A BMX BOK BPGM BPI BSG BST1 BTNL3 BTNL8 C1QA C1QB C1QC C1RL C1orf226 C4BPA C5orf47 C8orf88 C9orf78 CA1 CA12 CA3 CA4 CACNA1E CACNB4 CACNG6 CACNG8 CADM2 CAMP CAPN13 CAPNS2 CASP4 CASP5 CAV1 CAV2 CBS CCDC187 CCDC71L CCL2 CCNA1 CCNJL CCR9 CD177 CD24 CD300LD CD55 CDA CDC20 CDC25A CDHR1 CDK14 CDR2L CEACAM3 CEACAM6 CEACAM8 CEBPB CELF3 CHAD CHD5 CHIT1 CHSY1 CKLF-CMTM1 CLCN1 CLEC4D CMTM2 CNN1 CNNM1 CNTNAP3 CNTNAP3B COL13A1 COL17A1 COL5A3 COL9A3 COLGALT2 COX6B2 CPA3 CPEB4 CPNE7 CR1 CREB5 CRISP2 CRISP3 CRLF2 CSF3R CST7 CSTA CTAGE8 CTSE CTSG CXCL1 CXCL6 CXCR1 CYP26B1 CYP4F22 CYP4F3 CYSTM1 CYYR1 DCAF12 DCT DEFA1 DEFA3 DEFA4 DGAT2 DGKK DHRS12 DHRS13 DNAAF11 DNAH14 DNAH17 DNAJC6 DNASE1L3 DOC2B DOK3 DOK4 DPCD DPY19L3 DRC1 DSC2 DSCC1 DYNLT5 DYRK3 DYSF E2F2 ELANE ELOVL3 EMP1 ENPP3 ENTPD2 EPB42 EPHB4 EPOP EPSTI1 EREG ERG ESM1 ETS2 ETV7 EVI2A EVPL F5 FAM20A FAT1 FBXL13 FBXL5 FBXO39 FCAR FCER1A FCER1G FCGR1A FCGR2A FCGR3B FECH FFAR3 FGF13 FGF2 FGFR2 FKBP2 FKBP9 FLOT1 FLOT2 FOLR3 FOSB FOXO4 FOXQ1 FPR1 FPR2 FPR3 FRAT2 FSTL4 FTCD FUT7 FZD7 G0S2 GABRR2 GADD45A GADD45G GALNT14 GATA2 GATA6 GCA GCSAML GFPT2 GJB6 GK GLB1L2 GLDC GLIS2 GLRX5 GLT1D1 GMPR GNG10 GOLGA8T GPAT3 GPER1 GPR160 GPR17 GPR27 GPR84 GPRC5B GPRC5D GRB10 GYG1 GYPA GYPB H2BC26 H3C12 H3C8 HAUS4 HCAR2 HCAR3 HCK HDC HEMGN HEPACAM2 HEPH HORMAD1 HPD HRH2 HRH4 HRK HSPA6 HTRA3 HYCC2 IDO1 IFI44 IFI44L IFIT1B IFNGR1 IL10 IL18RAP IL1B IL1R1 IL1R2 IL27 IL34 IL4 IL40 IL4R IL5RA INHBA INHBB INSC IQGAP3 IRAG1 IRAK3 IRF6 ISG15 ITGA7 ITGA9 ITGB4 ITGB8 ITLN1 JCHAIN KANK2 KAZN KCNE1 KCNJ15 KCNJ2 KCNK17 KCNN3 KEL KIAA0319 KIAA0825 KIF1B KIF26B KIR2DL1 KIR2DL3 KIR3DL1 KIR3DL2 KISS1R KLC3 KLF1 KLHDC7A KLHL2 KREMEN1 KRT86 LAMP3 LCN10 LCN2 LGALS3 LILRA5 LILRA6 LIMK2 LIN7A LIPN LMCD1 LMNB1 LMTK1 LOC102724971 LOXL1 LPL LRFN2 LRG1 LRP1B LRRC4 LRRC43 LRRN1 LSMEM1 LTBP2 LTF LURAP1 LY6E LY96 LYVE1 M1AP MAK MANSC1 MAOA MAP3K20 MAPK14 MARCHF1 MARCHF8 MARCKS MBOAT2 MCEMP1 MCTP2 MEIS2 MET MFSD2B MGAM MGAM2 MIMS2 MKNK1 MKRN1 MME MMP1 MMP25 MMP8 MMP9 MOSPD2 MPO MPP1 MRC2 MS4A2 MS4A3 MT-ATP8 MXD3 MYL4 MYL6 MYLK3 MYO10 MZB1 NABP1 NAIP NAMPT NATD1 NAV3 NCF4 NDST3 NDUFB3 NEBL NECAB2 NFE2 NFIL3 NFIX NHERF4 NIBAN1 NKAPL NKX3-1 NLRC4 NLRP6 NLRP7 NOS1AP NPL NPTX1 NQO2 NR4A3 NRBF2 NRN1 NSUN7 NT5DC4 NTRK1 NUAK1 NYAP1 OAS1 OAS2 OAS3 OLAH OLFM4 OLIG2 OLR1 OMG OOSP3 OPLAH OR13A1 OR2W3 OR3A1 OR56A1 ORM1 ORM2 OSBP2 OSBPL6 OSM OTOF OTX1 P4HA2 PADI2 PADI4 PAGE2B PAPPA2 PAQR9 PCOLCE2 PFKFB2 PFKFB3 PGD PGLYRP1 PGS1 PHACTR3 PHTF1 PI3 PITHD1 PKD1L3 PLAAT5 PLAU PLB1 PLBD1 PLEK2 PLIN4 PLIN5 PLOD2 PLSCR4 PLXNC1 POU5F1 PPP1R3B PRDM5 PRDX2 PRICKLE2 PROK2 PRRT4 PRSS41 PRTN3 PTGDR2 PTGER3 PTGES PTGFR PTPRB PTPRF PTPRG PTX3 PYCR1 PYGL QPCT RAB13 RAB20 RAB3IL1 RALB RBM20 RBM38 RDM1 RELN RETN RGL4 RGS17 RGS2 RHAG RHCE RHD RIPOR3 RMI2 RNASE3 RNF10 ROPN1L ROR1 RPL21 RPL23 RPL34 RPL39 RPL3L RPL41 RPL7 RPS27 RPS3A RSAD2 RTKN RUMY2 RUNDC3A RYR3 S100A12 S100A8 S100A9 S100P SAMD15 SAMSN1 SCARA5 SCN4A SCN5A SCRT2 SCUBE1 SDC1 SDCBP SDR42E2 SEC14L4 SELENBP1 SEMA3G SEMA6B SEMG1 SEPTIN4 SEPTIN5 SERPINA1 SERPINB1 SERPINB10 SERPING1 SFN SFRP2 SH3RF2 SHISA7 SHOX2 SHROOM4 SIAH2 SIGLEC11 SIGLEC5 SIGLEC8 SIGLEC9 SIPA1L2 SIRPD SLC11A1 SLC12A1 SLC12A3 SLC1A3 SLC1A7 SLC22A4 SLC25A37 SLC26A8 SLC28A3 SLC2A10 SLC2A14 SLC2A3 SLC2A4 SLC2A5 SLC37A3 SLC45A3 SLC4A1 SLC51A SLC6A8 SLC6A9 SLC8A1 SLC9D1 SLFN14 SLPI SMIM5 SNAI1 SNCA SOCS3 SOFU1 SORBS2 SOX5 SPATA9 SPATC1 SPATS2L SPINK8 SPMIP5 SPTA1 SPTB SRGN SRPK1 ST3GAL4 ST6GALNAC3 STEAP4 STOX2 STRADB SULT1B1 SYCP2L SYN2 SYT2 TARM1 TCN1 TDP2 TDRD9 TEAD3 TECPR2 TENT5C TERT TG TGFA TGM2 THEM5 THSD7A TLR1 TLR4 TLR5 TLR6 TLR8 TM4SF19 TMC5 TMCC2 TMEM119 TMEM121B TMEM132C TMEM260 TMEM92 TMOD1 TMPRSS6 TMTC1 TNFRSF10C TNFRSF17 TNNC1 TNNI2 TNS1 TOX2 TP53I11 TP63 TPSAB1 TRAPPC3L TRIM10 TRIM58 TRIM9 TRO TRPC3 TRPM6 TRPV5 TSHR TSPAN7 TSPO2 TTLL7 TUB TUBA1A TWIST2 TXN TXNDC2 TXNDC5 UBB UBE2D1 UBE2O UBXN2B UNC5A UPB1 UPK2 USB1 USP18 VCF1 VMO1 VNN1 VNN2 VSIG8 WDFY3 WSCD2 XK XKR3 XKR7 ZDHHC11B ZDHHC19 ZMAT4 ZNF112 ZNF254 ZNF438 ZNF541 ZNF683

Column: Table_4.docx-0-Transcription_factor_TF
Caption: Click here for additional data file
Genes (43): AR CEBPA CEBPB CTCF E2F1 E2F4 EGR1 ESR1 ETS1 FOS FOXA1 GATA2 GATA3 HIF1A HNF4A IRF1 IRF2 IRF9 JUN LEF1 MITF MYB MYC NFKB1 POU2F1 PRDM1 PRDM14 RELA RUNX1 SOX2 SP1 SPI1 STAT1 STAT2 TAL1 TFAP2A TFAP2C TP53 USF1 USF2 VDR ZEB1 ZNF263
